Paper: PMC12568804
Gene lists read by software from the paper's tables and supplementary files (Rummagene). Names were converted to human gene symbols, whatever the organism studied; row order is not kept.

Column: 10633_2025_10047_MOESM1_ESM.docx-0-Gene
Genes (27): PDE6A, PRPF31, HMCN1, IFT38, ADAMTS18, IMPG1, ZNF513, INPP5E, LAMA1, SAG, CEP164, RGS9, EYS, AHI1, ZNF423, DHX38, PDE6B, COL18A1, CACNA2D4, BBS2, SEMA4A, TRPM1, CEP250, MFSD8, CACNA1F, PRPF4, IFT140
